Paper: PMC7541666
Gene lists read by software from the paper's tables and supplementary files (Rummagene). Names were converted to human gene symbols, whatever the organism studied; row order is not kept.

Column: NIHMS1614764-supplement-1614764_SourceData_ExtData_Fig7.xlsx-192_proximal_genes-Unnamed_0; NIHMS1614764-supplement-1614764_SourceData_ExtData_Fig7.xlsx-192_proximal_genes-ensembl
Genes (190): EAPP, HSPA6, DUSP1, ANK3, GLG1, RPL26L1, KCNQ5, KHDC1L, SPTSSA, CALML4, MYO6, CPS1, SLC25A21, PSMD1, GLCE, INSM2, SLAMF6, SDHC, PCP4L1, COX7A2, ARAP2, FAM13C, BAZ1A, TSTD1, NDUFS2, TOMM40L, DEDD, TMEM170A, APOA2, PIGM, ADAMTS4, MPZ, SPESP1, TERF2IP, DCAF8, ADAT1, INPP5D, ITLN2, WDR59, FCER1G, KLHDC9, DDX43, CLN6, NEURL1B, NGEF, IGSF8, SP4, CISD1, PPP2R3C, RALGAPA1, MSX2, GIGYF2, NMUR1, CORO2B, SP140, CHST5, USP21, SKOR1, CASQ1, NCSTN, ECEL1, SRP54, LDHD, PAQR5, ALPG, ARMC9, BNIP1, VANGL2, CHRNG, NFKBIA, SP100, FA2H, PIAS1, SLC17A5, CFAP45, MTO1, PRORP, MIPOL1, IQCH, KHDC1, EFHD1, PHYHIPL, PFDN2, UFC1, ITGB8, UBE2D1, RPLP1, COPS7B, CLEC18B, KIF23, ITM2C, COPA, FCGR2A, CFDP1, CAB39, TRIB2, EEF1A1, NUCLEOLIN, KCNJ13, PEA15, FEM1B, ALPP, RAPGEF5, SH3PXD2B, PSMD7, FILIP1, SIM1, PPOX, TAGLN2, SPAG16, STC2, TFAM, PAX9, MAP2K5, PSMA6, ARHGAP30, CFAP126, AIM2, ANP32A, NPPC, ZNRF1, DIS3L2, B3GNT7, EIF4E2, IFI16, CDCA7L, F11R, CDC50A, CFL2, CREBRF, SP8, LY9, IGSF9, MACC1, LPIN1, NKX2-1, BOD1, NIT1, BCAR1, KARS1, SMAD3, USF1, C2orf72, SP140L, B4GALT3, PTMA, CD84, POLR1F, IKZF2, NHLH1, MLKL, SLC16A9, TIGD1, PEX19, NR1I3, SNORC, CGAS, ATP6V0E1, AAGAB, CD109, KCNJ9, FCRL6, MBIP, CHST6, FCGR2B, FAM177A1, ERGIC1, SENP6, PYHIN1, HTR2B, SP110, COL12A1, RFWD3, CCDC6, SNX6, ASCC3, PDE6D, SPTA1, DUSP23, IPMK, LRATD1, TMEM231, NECTIN4, ATP1A2, KCNJ10, SLAMF7, DNAH11, C15orf61, GABARAPL2, ZFP1

Column: NIHMS1614764-supplement-1614764_SourceData_ExtData_Fig7.xlsx-192_proximal_genes-hgnc_symbol
Genes (191): KLHDC9, TRIB2, SLC16A9, KCNJ13, SP140, FCGR2B, CISD1, MACC1, NMUR1, CCDC6, NUCLEOLIN, SIM1, DUSP23, CALML4, TERF2IP, HSPA6, CDCA7L, FAM13C, KHDC1L, F11R, APOA2, PAX9, NDUFS2, PRORP, SLAMF6, MBIP, TMEM170A, PHYHIPL, MAP2K5, C2orf72, SP4, CHRNG, SENP6, UBE2D1, TIGD1, TAGLN2, KCNJ9, SLC25A21, ATP1A2, SKOR1, PTMA, CFDP1, DUSP1, SH3PXD2B, INSM2, SP140L, LPIN1, STC2, PEX19, ARMC9, BAZ1A, AAGAB, ITGB8, CHST6, ANK3, NGEF, TOMM40L, PIGM, USF1, ARHGAP30, PYHIN1, PIAS1, SLC17A5, DCAF8, B3GNT7, ASCC3, DNAH11, USP21, SPESP1, PFDN2, SMAD3, CHST5, CD84, C15orf61, SDHC, TFAM, KCNJ10, IGSF9, SLAMF7, EAPP, RPL26L1, IKZF2, ADAMTS4, COPA, CORO2B, B4GALT3, FCER1G, TSTD1, CLEC18B, EEF1A1, RFWD3, KIF23, CFAP45, SPAG16, PPOX, SNX6, PSMA6, NIT1, ALPP, CPS1, CDC50A, CREBRF, DIS3L2, GABARAPL2, FA2H, KARS1, SP100, SPTA1, ZNRF1, NHLH1, BOD1, ANP32A, CFL2, COX7A2, ITM2C, IPMK, RPLP1, CGAS, EIF4E2, RAPGEF5, LY9, POLR1F, NEURL1B, UFC1, IGSF8, ERGIC1, GLCE, KHDC1, ADAT1, SNORC, NR1I3, LRATD1, CLN6, CFAP126, CAB39, ITLN2, MYO6, SRP54, NOX5, COL12A1, PAQR5, PSMD7, LDHD, DDX43, MTO1, FCGR2A, KCNQ5, MPZ, AIM2, IFI16, NECTIN4, WDR59, PCP4L1, ECEL1, NCSTN, GIGYF2, INPP5D, SPTSSA, PPP2R3C, FILIP1, FCRL6, SP110, ARAP2, FAM177A1, PEA15, HTR2B, CD109, PSMD1, COPS7B, BCAR1, CASQ1, GLG1, MIPOL1, FEM1B, ALPG, NFKBIA, EFHD1, RALGAPA1, PDE6D, DEDD, TMEM231, MLKL, IQCH, VANGL2, NPPC, SP8, BNIP1, MSX2, ZFP1, ATP6V0E1, NKX2-1

Column: NIHMS1614764-supplement-1614764_SourceData_ExtData_Fig7.xlsx-housekeeping_refs-Unnamed_0; NIHMS1614764-supplement-1614764_SourceData_ExtData_Fig7.xlsx-housekeeping_refs-ensembl
Genes (10): ACTB, PPIA, GAPDH, YWHAZ, TFRC, SDHA, B2M, TBP, HPRT1, GUSB

Column: NIHMS1614764-supplement-1614764_SourceData_ExtData_Fig7.xlsx-housekeeping_refs-hgnc_symbol
Genes (11): SDHA, B2M, YWHAZ, GUSB, TFRC, GAPDH, TBP, PPIA, ACTB, HPRT1, TUBB
